Paper: PMC12506310
Source: Rummagene, which extracts columns of genes from supplementary tables. Genes are given as human symbols even where the study used another organism, and not in the table's order.

Column: 12967_2025_7203_MOESM3_ESM.xlsx-Sheet1-Unnamed_2
Genes (39): NAP1L5 EIF2B2 EFCAB12 PHC1 PADI4 LILRA2 ADGRF4 PTCHD4 NDNF PADI1 PADI6 KCNJ16 LILRA1 H1-10 M6PR PADI2 KIR3DL3 PGF MAP3K12 KIR2DL3 FAM13A HMCES MLH3 MAP2K6 LILRB1 SP1 KCNJ2 PRR13 KLRG1 HERC3 AMHR2 ACYP1 TNIP3 ZC2HC1C QRFPR PADI3 LILRB4 OPN5 PCBP2

Column: 12967_2025_7203_MOESM7_ESM.xlsx-IL2-Unnamed_2
Genes (51): IL10 IL13 IL6R IL4 IL7 CTLA4 IL9 IL21R IL3 IL7R STAT5A IL2RA IL2RB IL1A FOXP3 CD4 CSF3 IFNG CD69 IL17A IL12RB1 IL2 IL23R TNF PRF1 IL5 IL1B IGLL5 JAK3 IL2RG CD40LG CD80 PIGR BCL2L1 CD8A ACE2 CSF2 IL4R JAK1 IL15RA JCHAIN IL6 JAK2 STAT5B CXCL8 NFATC2 IL15 LCK IL3RA LOC102723407 CD28
